Source: Rummagene, which extracts columns of genes from supplementary tables. Genes are given as human symbols even where the study used another organism, and not in the table's order.

Genes (10): NR3C1, PGR, HTR3E, HDGF, LTA, CBLC, PSMC4, TNF, SBDS, PDIA3
Column: 12935_2020_Article_1560.nxml--ID
Caption: set. The genes in the signature included PDIA3, LTA, PSMC4, TNF, SBDS, HDGF, HTR3E, NR3C**1**  The prognostic model of prognosis-related 10 immune genesPDIA3LTAPSMC4TNFSBDSHDGFHTR3ENR3C1PGRCBLC

Genes (393): MASP2, IL19, CXCL12, ILK, LIF, FLT3LG, NRP2, CXCL3, CTF1, FGF8, CYSLTR2, CD1A, HSPA6, IFI30, CCL26, ADCYAP1R1, F2RL1, CD70, CCN1, IL13RA2, TEC, PSMC4, PDF, RBP7, CCL25, LIFR, AMH, TNFSF12, FAM3D, ANGPTL2, NFATC2, FLT4, SAA1, SLIT2, MDK, TNFSF11, GALP, CSPG5, NR3C2, ACVRL1, BIRC5, CBLC, RAET1L, PIK3R3, CETP, VAV3, TYMP, TLR1, GHR, CD79B, APOD, MASP1, CCL28, CALCB, VGF, LTBP2, CCL14, SEMA4A, TUBB3, PTGER3, PDIA2, PI3, CCL24, NFATC4, PRLH, FGF19, AVPR1A, FGF18, INHBE, IL1A, SLC11A1, LCN6, HSPA1L, EPOR, IL1R2, CXCL11, SFTPA2, IL33, CALCRL, KL, NRTN, BID, IRF7, NR1D2, CSRP1, STAT1, FYN, MIA, LEFTY2, ANGPTL7, DEFB124, MET, CRABP1, CALR, DLL4, IFNG, IL34, PTGDS, GRP, SDC1, UCN2, CD22, GRN, CHGA, RORA, IDO1, CCL23, THRA, TAP1, CHIT1, SLPI, PTGFR, ZAP70, FGF2, VAV1, MUC5AC, IL2RA, PROC, ULBP3, EDN3, PPP4C, TNFRSF18, PI15, NR4A1, ANGPTL1, A2M, PDGFRA, DEFB1, FGF3, TGFBR2, ISG20, IL11RA, DES, SBDS, FGFR3, AVPR2, PLA2G2A, MMP9, AHNAK, PTGER4, PDGFD, ORM1, HGF, ANGPTL4, KDR, PMCH, OGN, HDGF, VDR, IL6ST, ESRRA, CD72, HLA-DOA, APOBEC3C, TFRC, LGMN, GBP2, SLURP1, CCL22, PTN, IL17C, ICOS, TGFBR3, CXCL9, S100A11, CR2, ZYX, TMSB10, PGR, IL2RG, CXCL10, CCL21, AR, LEPR, NR4A3, CTSE, HLA-A, GDF11, OPRK1, HRAS, FGF7, PTH1R, RNASEL, FGF13, ULBP1, DUOX2, PDK1, CXCL5, NR2F6, C8G, AVPR1B, COLEC12, IL32, TFR2, IL17D, ANXA6, BMP8A, IKBKE, FCGR3A, CGA, OASL, TNF, NPR1, CCN2, PDGFRL, SEMA3G, TGFB3, WFDC2, GDF15, VIPR2, NR2F2, ULBP2, FGF14, S1PR1, CDH1, PRLR, GDF5, ENG, PENK, NPR3, LRP1, RETN, MC4R, SCTR, THRB, CX3CR1, UNC93B1, CST4, IL11, TNFRSF12A, ROBO3, VIPR1, GZMB, GALR2, S100A14, LHB, FABP5, S100A9, PF4V1, NR3C1, LTBP4, NFKBIE, IL20RB, TNFRSF9, IL18, S100A2, RAC3, NEDD4, CMKLR1, TNFRSF25, LEFTY1, ADM2, RNASE2, RFXANK, PROCR, PDCD1, CCL19, RABEP2, IL1RN, TGFA, BDNF, S100A7, MIF, ESM1, NR2F1, JAK2, TACR1, LCN2, LTB, FGFR4, FOS, NR1D1, CTLA4, CRHR1, APOBEC3A, TNFRSF21, TNFRSF13C, S100A3, IL6R, HBEGF, VCAM1, ARRB1, NFATC1, INSR, NMB, PRKCA, SEMA6D, CTSB, AKT3, NR0B2, IL17RD, NDP, SPINK5, CAMP, FGF4, EDNRB, IL10, SST, SYTL1, ESRRG, CXCL1, SLC22A17, PLAU, PCSK1, IL6, PYY, MMP12, KCNH2, PTGER2, SEMA4B, NRP1, PSME2, ANGPT1, ADM, THBS1, OSGIN1, IL21R, CCL18, CORT, PDIA3, ROBO2, BLNK, GPR17, JUN, CXCL17, RBP5, TGFB2, ARTN, BACH2, EPO, PLAUR, STC2, ORM2, ISG15, GAL, IL23A, PSMD14, HLA-DMB, CYSLTR1, TOR2A, NOD2, HTR3A, NRG2, CALCA, CTSG, NR4A2, EREG, CRIM1, SPP1, EDNRA, TNFRSF4, SSTR1, LTA, GREM2, IL3RA, LGR5, HNF4G, CLDN4, TNFRSF8, NGFR, PRKCB, CCL20, GPI, S100P, HTR3E, DKK1, TEK, S100A8, VEGFC, ADRM1, ICAM2, VTN, TLR4, PTPN6, PDGFC, CXCL13, TMSB15A, GDF10, CCR8, TIE1, EDN2, ADRB2, PDGFRB, NGF, PRDX2, MICB, CASP3, PIK3R2, LCN15, TPM2, SHC2, CXCL14, AGTR1
Column: 12935_2020_1560_MOESM1_ESM.txt--ID
Caption: we used testing set A (n = 270) and testing set B (n = 27**1**)  Additional file 1: The differential expression of immune genes in all endometrial cancer samples is summarized

Paper: PMC7650210
